Gene lists read by software from the paper's tables and supplementary files (Rummagene). Names were converted to human gene symbols, whatever the organism studied; row order is not kept.

Genes (5): TRPC1 TRPC3 TRPC4 TRPC5 TRPC6
Column: v1.xml-Table_1-Subfamily

Paper: PMC2846610
